Paper: PMC7785039
Gene lists read by software from the paper's tables and supplementary files (Rummagene). Names were converted to human gene symbols, whatever the organism studied; row order is not kept.

Column: bsr-41-bsr20203282.nxml--Isoforms
Caption: the optimal cutoff value determined by the X-tile plot, were compared between these groups (**Table 2**)  Comparison of baseline characteristics according to PPPcsPPP1CALowHighPPP1CBPPP1CCPPP2CAPPP2CBPPP3CAPPP3CBPPP3CCPPP4CPPP5CPPP6CPPEF1PPEF2
Genes (10): PPP1CB PPP1CC PPP3CB PPP1CA PPEF2 PPP3CC PPEF1 PPP3CA PPP2CA PPP2CB

Column: bsr-41-bsr20203282.nxml--Characteristics
Genes (13): PPP4C PPP2CA PPP6C PPP3CA PPP5C PPP3CB PPP1CA PPEF1 PPP3CC PPEF2 PPP2CB PPP1CB PPP1CC
